Paper: PMC10333681
Source: Rummagene, which extracts columns of genes from supplementary tables. Genes are given as human symbols even where the study used another organism, and not in the table's order.

Column: mmc2.xlsx-Upstream_liver-Upstream_Regulator
Caption: Multimedia component 2
Genes (42): ADIPOQ ATG7 CCN2 CLPP CLUH CSF1 DDX5 EIF2AK2 ESR2 FAAH FADD FFAR3 FGFR4 FMO3 IFNA2 IGF1 KCNK9 KLF5 KMT2D LARP1 LHX1 MAP4K4 MED1 MLXIPL MXD1 MYC MYCL MYCN NR3C1 PNPLA2 PPARA PROM1 RICTOR SATB1 SLC27A2 STUB1 TCF4 TFAM TNFRSF1B TSC2 ZBTB16 ZBTB7B

Column: mmc4.xlsx-Upstream_muscle-Upstream_Regulator
Caption: Multimedia component 4
Genes (91): ACLY ADIPOR1 APOC3 AR ATIC BACH1 BCL3 BMP7 CA4 CAB39L CASZ1 CD28 CIDEC CLPP CLUH CPT1B CPT1C CREB1 DAG1 DCN DDX5 EHHADH EHMT1 EOMES ERBB3 ERBB4 ESRRA FBXW7 FGF21 FLCN FST FTO GCK H1-6 HK2 HSD17B4 HSPA5 ID2 IGF1R IL4 INSR KAT2A KDM5A KDM5B KLF15 LDHB MAP4K4 MLYCD MXD1 MYC MYCN MYOD1 NF1 NOS2 NOX4 NR1H4 NR4A3 NRIP1 OMA1 P2RY6 PCK1 PGR PLA2R1 PNPLA2 PPARG PPARGC1A PPARGC1B PRKAA1 PRKAA2 PTEN RB1 RBM5 RETN RICTOR RYR1 SEL1L SENP1 SERTAD2 SLC27A2 SMYD1 SREBF1 STK11 STK40 TFAM TFE3 TSC1 VEGFA WNT16 WNT2B ZBTB7B ZEB1
